Paper: PMC12596659
Source: Rummagene, which extracts columns of genes from supplementary tables. Genes are given as human symbols even where the study used another organism, and not in the table's order.

Column: mmc1.docx-1-Gene
Genes (10): SOD2, TNF, GPX1, IL6, TCEAL1, ACAN, GAPDH, RUNX2, BMP2, NFKB1

Column: mmc1.docx-3-Gene
Genes (6): GAPDH, SOD2, IL6, NFKB1, TNF, GPX1
